Paper: PMC5342500
Source: Rummagene, which extracts columns of genes from supplementary tables. Genes are given as human symbols even where the study used another organism, and not in the table's order.

Column: oncotarget-07-69592-s002.xlsx-Sheet1-gene
Genes (356): ABAT, ABCA8, ABCC3, ABI3BP, ACADSB, ACKR1, ADAM17, ADCY1, ADCY9, ADGRF5, ADGRL4, ADIRF, ADRA2A, AGR2, AKAP12, ANGPTL1, ANK2, ANLN, ANXA9, APBB2, ARHGEF4, ARL3, ARL4C, ASF1B, ASPM, ASPN, ATAD2, ATL1, AURKA, AURKB, AUTS2, BBOF1, BCAM, BCL11A, BHLHE40, BIRC5, BRIP1, BTF3, BTG3, BUB1, BUB1B, C3, CA12, CACNA2D2, CCDC170, CCNA2, CCNB1, CCNB2, CCNE2, CDC20, CDC7, CDCA3, CDCA5, CDH3, CDH5, CDK1, CDKN3, CELSR1, CENPA, CENPF, CENPK, CENPM, CENPU, CEP55, CERS6, CIRBP, CKS2, CLSTN2, CNRIP1, COL14A1, COL16A1, COQ6, CORO1C, COX6C, CRIM1, CRIP1, CRNKL1, CSE1L, CYB5R1, CYBRD1, CYP2B6, DACH1, DAPK1, DBF4, DBNDD2, DCPH1, DDX39A, DEPDC1, DEPDC1B, DESI2, DLC1, DLGAP5, DNAJC12, DNM3, DOCK8, DSC2, DSCC1, DUSP1, E2F3, E2F7, EBF1, ECM2, EGR1, ELAPOR1, ELK3, EMCN, ENO1, ENPP1, EPAS1, ERBB4, EVL, EXOSC9, EZH2, FAM171A1, FAM234B, FBP1, FCGBP, FEN1, FMO5, FOS, FOSB, FOXA1, FOXC1, FOXM1, FRMD6, G6PC3, GAMT, GATA3, GFRA1, GINS1, GINS2, GJA1, GLS, GNG11, GNG2, GPX7, GREB1, GSTP1, GTSE1, H2AX, H2AZ1, HELLS, HIGD1A, HJURP, HMGA1, HMGB2, HMMR, HSD17B4, IER2, IFRD1, IGF1, IGF1R, IL6ST, IRS1, ITM2B, ITPR1, JRKL, JUN, JUNB, KCMF1, KCNN4, KCTD12, KCTD3, KDM4B, KIAA0040, KIAA0232, KIF11, KIF13B, KIF14, KIF15, KIF18B, KIF20A, KIF23, KIF2C, KIF4A, KLHL7, KNL1, LAMA2, LAMP3, LBR, LDHB, LMNB1, LMO4, LPIN1, LRBA, LRIG1, LRRC17, LRRC8D, LZTFL1, MACIR, MAD2L1, MAGED2, MAP4K4, MAPT, MCCC2, MCM10, MCM6, MELK, MEOX1, MEOX2, MID1, MKI67, MLPH, MMP1, MND1, MREG, MRTFB, MTHFD2, MTUS1, MYB, MYBL1, MYO10, NAT1, NCK2, NDC80, NDN, NEK2, NFATC2, NFIL3, NME3, NME5, NR4A1, NRIP1, NT5DC2, NTN4, NUF2, NUSAP1, ODC1, OGN, OTUD7B, P4HTM, PADI2, PAICS, PAMR1, PBK, PBX1, PCLAF, PCM1, PCNA, PDGFD, PFKP, PGM5, PHGDH, PIGT, PKIB, PLAC9, PLIN2, PLSCR4, PMP22, PNRC2, POLD1, PRC1, PRICKLE2, PRKD3, PRKX, PROM1, PRR11, PSMB2, PTGER4, PTGS2, PTP4A2, PTPN21, PTPRB, PTTG1, QKI, RABEP1, RACGAP1, RAD51AP1, RAP2B, RARA, RARRES1, RASSF5, RBMS3, RECK, REEP5, RETREG1, RHOB, RMI2, RNASEH1, ROGDI, RRAGA, RRM2, RUNX1T1, SCCPDH, SEMA3B, SEMA3F, SERPINA5, SERPINB9, SGK3, SGO2, SH3D19, SKP1, SKP2, SLC19A2, SLC22A5, SLC39A6, SLC43A3, SLC44A4, SLC7A8, SLIT2, SMCO4, SPARCL1, SRD5A1, SRPK1, STAMBPL1, STC2, STK38, STMN1, SYBU, SYNE3, TBC1D9, TCEAL1, TCEAL4, TCF7L1, TFF1, TFF3, TGFBR2, TK1, TLE3, TMBIM6, TMEM123, TMEM25, TMPO, TNS1, TOGARAM1, TOP2A, TPBG, TPX2, TRIM2, TRIM29, TRIP13, TSPAN13, TTC39A, TTK, TYMS, UBE2C, UBE2S, UBE2T, UGCG, UHRF1, VAV3, VRK1, VWF, WFDC2, WWP1, XBP1, YBX1, YEATS2, ZBTB44, ZCCHC24, ZDHHC3, ZFP36, ZNF367, ZNF423, ZNF552, ZWINT

Column: oncotarget-07-69592-s002.xlsx-Sheet1-Genes_associated_with_good_tamoxifen_response
Genes (61): ABAT, ACADSB, ADCY1, ADCY9, ADIRF, AGR2, ANXA9, APBB2, ARL3, ASPN, ATL1, AUTS2, BCAM, BHLHE40, BTF3, CA12, CACNA2D2, CCDC170, CELSR1, CERS6, CIRBP, CLSTN2, COX6C, CRIM1, CRIP1, CRNKL1, CYB5R1, CYP2B6, DACH1, DBNDD2, DCPH1, DNAJC12, ELAPOR1, ENPP1, ERBB4, EVL, FAM234B, FBP1, FCGBP, FMO5, FOXA1, G6PC3, GAMT, GATA3, GFRA1, GJA1, GREB1, HIGD1A, HSD17B4, IGF1R, IL6ST, IRS1, ITM2B, ITPR1, KCTD3, KDM4B, KIAA0040, KIAA0232, MACIR, RETREG1, TOGARAM1

Column: oncotarget-07-69592-s002.xlsx-Sheet1-Unnamed_5
Genes (61): LRBA, LRIG1, LRRC17, LZTFL1, MAGED2, MAPT, MCCC2, MLPH, MREG, MRTFB, MTUS1, MYB, NAT1, NME3, NME5, NRIP1, OTUD7B, P4HTM, PBX1, PCM1, PIGT, PKIB, PNRC2, PTP4A2, RABEP1, RARA, REEP5, RHOB, ROGDI, RRAGA, SCCPDH, SEMA3B, SEMA3F, SERPINA5, SGK3, SH3D19, SKP1, SLC19A2, SLC22A5, SLC39A6, SLC44A4, SLC7A8, STC2, SYBU, TBC1D9, TCEAL1, TCEAL4, TFF1, TFF3, TLE3, TMBIM6, TPBG, TSPAN13, TTC39A, UGCG, VAV3, WFDC2, WWP1, XBP1, ZBTB44, ZNF552

Column: oncotarget-07-69592-s002.xlsx-Sheet1-Genes_associated_with_poor_tamoxifen_response
Genes (59): ABCA8, ABCC3, ABI3BP, ACKR1, ADAM17, ADGRF5, ADGRL4, ADRA2A, AKAP12, ANGPTL1, ANK2, ANLN, ARHGEF4, ARL4C, ASF1B, ASPM, ATAD2, AURKA, AURKB, BBOF1, BCL11A, BIRC5, BRIP1, BTG3, BUB1, BUB1B, C3, CCNA2, CCNB1, CCNB2, CCNE2, CDC20, CDC7, CDCA3, CDCA5, CDH3, CDH5, CDK1, CDKN3, CENPA, CENPF, CENPK, CENPM, CENPU, CEP55, CKS2, CNRIP1, COL14A1, COL16A1, COQ6, CORO1C, CSE1L, CYBRD1, DAPK1, DBF4, DDX39A, DEPDC1, DEPDC1B, KNL1

Column: oncotarget-07-69592-s002.xlsx-Sheet1-Unnamed_8
Genes (57): DESI2, DLC1, DLGAP5, DNM3, DOCK8, DSC2, DSCC1, DUSP1, E2F3, E2F7, EBF1, ECM2, EGR1, ELK3, EMCN, ENO1, EPAS1, EXOSC9, EZH2, FAM171A1, FEN1, FOS, FOSB, FOXC1, FOXM1, FRMD6, GINS1, GINS2, GLS, GNG11, GNG2, GPX7, GSTP1, GTSE1, H2AX, H2AZ1, HELLS, HJURP, HMGA1, HMGB2, HMMR, IER2, IFRD1, IGF1, JRKL, JUN, JUNB, KCMF1, KCNN4, KCTD12, KIF11, KIF13B, KIF14, KIF15, KIF18B, KIF20A, PCLAF

Column: oncotarget-07-69592-s002.xlsx-Sheet1-Unnamed_9
Genes (59): KIF23, KIF2C, KIF4A, KLHL7, LAMA2, LAMP3, LBR, LDHB, LMNB1, LMO4, LPIN1, LRRC8D, MAD2L1, MAP4K4, MCM10, MCM6, MELK, MEOX1, MEOX2, MID1, MKI67, MMP1, MND1, MTHFD2, MYBL1, MYO10, NCK2, NDC80, NDN, NEK2, NFATC2, NFIL3, NR4A1, NT5DC2, NTN4, NUF2, NUSAP1, ODC1, OGN, PADI2, PAICS, PAMR1, PBK, PCNA, PDGFD, PFKP, PGM5, PHGDH, PLAC9, PLIN2, PLSCR4, PMP22, POLD1, PRC1, PRICKLE2, PRKD3, PRKX, PROM1, SYNE3

Column: oncotarget-07-69592-s002.xlsx-Sheet1-Unnamed_10
Genes (60): PRR11, PSMB2, PTGER4, PTGS2, PTPN21, PTPRB, PTTG1, QKI, RACGAP1, RAD51AP1, RAP2B, RARRES1, RASSF5, RBMS3, RECK, RMI2, RNASEH1, RRM2, RUNX1T1, SERPINB9, SGO2, SH3D19, SKP2, SLC43A3, SLIT2, SMCO4, SPARCL1, SRD5A1, SRPK1, STAMBPL1, STK38, STMN1, TCF7L1, TGFBR2, TK1, TMEM123, TMEM25, TMPO, TNS1, TOP2A, TPX2, TRIM2, TRIM29, TRIP13, TTK, TYMS, UBE2C, UBE2S, UBE2T, UHRF1, VRK1, VWF, YBX1, YEATS2, ZCCHC24, ZDHHC3, ZFP36, ZNF367, ZNF423, ZWINT

Column: oncotarget-07-69592-s003.xlsx-u4_esr1_subnet_keydrivers_plot-EES_driver
Genes (78): ABAT, ACTR3, ACTR6, ADAM15, ARF1, ARNT, BCLAF1, BRD4, CALD1, CAMSAP3, CCDC68, CCT2, DAZAP2, DCN, DNALI1, DUSP1, EPRS1, ESR1, FOS, FZR1, GATA3, GDI2, GGPS1, GLYR1, GNA11, GREB1, GTF2F1, HSP90AB1, HSPA8, HSPD1, HSPE1, ITGB1, KIF5B, MAP2K2, MAPKAPK5, MCL1, MCTS1, MED16, MKNK2, MRPL2, MYB, NFIC, NID1, PGR, PIP5K1C, PNPLA6, POLR2E, PRR12, PTGES3, PTPN11, R3HDM4, RAB5B, RANGAP1, RAVER1, RBM25, RERG, RETREG1, RPAP3, RPS20, SCAF11, SCN11A, SCYL2, SF3A2, SGTA, STXBP2, TLE5, TMBIM6, TYK2, UBA52, UBN1, UPF1, VRK3, WAC, XAB2, YWHAB, YY1, ZFP36, ZNF414
